Gene lists read by software from the paper's tables and supplementary files (Rummagene). Names were converted to human gene symbols, whatever the organism studied; row order is not kept.

Genes (10): ATF3, ATM, CDKN2A, CTLA4, OGG1, PDZK1IP1, RASSF1, TERT, TIMP3, TSHR
Column: 12957_2024_Article_3568.nxml-Table_1-Gene

Genes (9): ATF3, ATM, CDKN2A, OGG1, PDZK1IP1, RASSF1, TERT, TIMP3, TSHR
Column: 12957_2024_3568_MOESM1_ESM.docx-0-Gene

Paper: PMC11515417
